Paper: PMC11169559
Source: Rummagene, which extracts columns of genes from supplementary tables. Genes are given as human symbols even where the study used another organism, and not in the table's order.

Column: 41467_2024_49416_MOESM4_ESM.xls-Literature_survey-Gene
Genes (429): AARS2, ABL1, ADAR, ADARB1, ADCY5, ADCY6, ADD2, ADNP2, AEBP1, AFG3L2, AGO1, AJM1, AKAP1, AKAP17A, AMMECR1L, ANKRD11, ANKRD27, ANKS1A, ANKS6, ANO8, AP3D1, ARAP1, ARAP3, ARHGAP23, ARHGAP39, ARHGEF1, ARHGEF11, ARHGEF18, ARHGEF37, ARHGEF40, ARHGEF7, ARID4B, ARK2C, ARNT2, ASB1, ATP7B, ATXN7L3, AXIN1, BAHD1, BAP1, BAZ1B, BCAR3, BCL2L2, BCR, BICD2, BICDL1, BMS1, BRD3, BRF1, BRPF1, BRPF3, C1orf216, CABIN1, CACNA1B, CACTIN, CAMK1D, CAMKK1, CASKIN2, CC2D1B, CCAR2, CCDC120, CCDC88C, CCDC9B, CD99L2, CDC42BPB, CDK5R1, CDK5RAP2, CEP131, CEP164, CEP250, CES2, CGN, CHD2, CHD4, CHD8, CHMP7, CHST3, CIC, CIT, CLIP2, CLSTN1, CNOT12, CNTN2, COQ8A, COX19, CRACD, CREBBP, CROCC, CSNK1D, CTC1, CTCF, CTDP1, CTIF, CUL7, CUL9, CYTH1, CYTH3, DAGLA, DCTN1, DDX42, DDX54, DENND3, DGCR8, DGKD, DHX16, DHX33, DHX38, DHX8, DIAPH1, DIDO1, DIP2A, DIRAS1, DMPK, DNAAF9, DNAJC5, DNMT1, DNMT3A, DOCK1, DOT1L, DUSP8, DZIP1L, ECE1, EHBP1L1, EHD3, EIF4G1, ELP1, EML1, ENGASE, ERC1, EXTL3, FAM53B, FBLN2, FBXL16, FBXL19, FBXO41, FGFR1, FGFR3, FHIP2B, FHOD3, FKRP, FOXK2, FXR2, FYCO1, GAK, GALNT10, GALNT2, GARRE1, GBA2, GBF1, GCC1, GGNBP2, GLG1, GNB3, GOLGA2, GPAT4, GPR107, GPR153, GPRIN1, GREB1, GRIPAP1, GRK5, H6PD, HABP4, HIP1, HIRA, HIVEP3, HMGXB3, HPS4, IFT140, IFT172, IGHMBP2, ILRUN, INO80, INPP4A, INPP5E, INTS3, IQCE, IQSEC1, IQSEC3, ITPKC, JARID2, KANK2, KATNIP, KCNC4, KCTD2, KDM4A, KDM4B, KDM5B, KDM5C, KHNYN, KIAA0513, KIAA1549, KIF1C, KIF3B, KIF5A, KIF7, KIFC3, KLHL21, KSR1, L1CAM, LARP1, LARS2, LIMK2, LMNB2, LMTK3, LRRC3, LZTS2, LZTS3, MADD, MAFG, MAGEF1, MAML3, MAP3K12, MAP7D1, MAPK8IP3, MAPKBP1, MARCHF4, MAST3, MCL1, MCM3AP, MDGA1, MEAK7, MELTF, MFN2, MICAL3, MINK1, MLLT1, MNT, MORC2, MRTFA, MSH6, MSL1, MTMR3, MTOR, MVB12B, MYH9, MYLK, MYO18A, MYT1, NACAD, NALF2, NCKAP5L, NCOR2, NEK9, NEU3, NEURL4, NF2, NFASC, NFE2L1, NFKB1, NGFR, NINL, NLGN2, NPR2, NPTXR, NRP2, NUDT16, NUMA1, NUP188, NYAP1, NYNRIN, OTUD7B, P2RY11, PAN2, PARD3, PCNT, PDCD11, PDE4DIP, PDPR, PDXDC1, PDZD4, PGBD5, PHF13, PHF2, PHKA1, PHKA2, PHLDB1, PHRF1, PI4KA, PIP5K1C, PITPNM2, PLCB3, PLCG1, PLEKHA6, PLEKHM1, PNMA8A, PNMA8B, PNMA8C, POLG, POLR2A, PPFIA1, PPFIA3, PPL, PPP1R12C, PPP1R16B, PPP1R26, PPP1R9B, PROB1, PRR12, PRRC2A, PRX, PTK2B, PUM1, PWWP3A, RAB11FIP3, RAB11FIP5, RABGAP1, RALGAPA2, RAPGEF1, RASA3, RBM33, RCAN1, RECQL5, RGS12, RHOBTB2, RIMS4, RNASEL, RNF216, RRBP1, RRP1B, RTL10, RTL5, RUBCN, RUNDC1, RUSC2, SAFB, SALL2, SART1, SBF1, SCRIB, SDC3, SEMA4F, SGSM1, SHANK2, SHANK3, SHB, SIPA1L1, SLC25A25, SLC67A2, SLTM, SMARCA4, SMC1A, SMCR8, SMG5, SNAPC4, SNRNP200, SNX29, SNX33, SOBP, SPECC1L, SRC, SRCIN1, SRRM3, STARD9, STAT2, STK10, STRIP1, SUPT6H, SURF6, SYNE3, SYNJ1, SZT2, TATDN2, TBC1D14, TBC1D9B, TCOF1, TECPR1, TECPR2, TGFBRAP1, TIMELESS, TK2, TMEM151B, TMEM86B, TOM1L2, TRAF3, TRAK1, TRAM2, TRAPPC10, TRIM25, TSC1, TSPOAP1, TTC7A, TUB, TWNK, TXLNA, UBE2O, UBQLN4, UBTF, UCK2, ULK1, UNC119B, UNC45A, UNC80, UPF1, URGCP, USP19, USP20, USP40, VAV2, VPS39, WASHC2A, WASHC2C, WBP1L, WDR37, WNK2, WRNIP1, XPC, YEATS2, ZBTB39, ZBTB40, ZFHX2, ZFYVE28, ZMIZ1, ZMYM3, ZNF263, ZNF276, ZNF319, ZNF512B, ZNF592, ZNF628, ZNF641, ZNF646, ZNF710, ZNF740, ZNF865, ZSCAN20, ZSCAN25, ZSWIM8, ZSWIM9

Column: 41467_2024_49416_MOESM4_ESM.xls-Literature_survey-ensembl_gene_id
Genes (432): AARS2, ABL1, ADAR, ADARB1, ADCY5, ADCY6, ADD2, ADNP2, AEBP1, AFG3L2, AGO1, AJM1, AKAP1, AKAP17A, AMMECR1L, ANKRD11, ANKRD27, ANKS1A, ANKS6, ANO8, AP3D1, ARAP1, ARAP3, ARHGAP23, ARHGAP39, ARHGEF1, ARHGEF11, ARHGEF18, ARHGEF37, ARHGEF40, ARHGEF7, ARID4B, ARK2C, ARNT2, ASB1, ATP7B, ATXN7L3, AXIN1, BAHD1, BAP1, BAZ1B, BCAR3, BCL2L2, BCR, BICD2, BICDL1, BMS1, BRD3, BRF1, BRPF1, BRPF3, C1orf216, CABIN1, CACNA1B, CACTIN, CAMK1D, CAMKK1, CASKIN2, CC2D1B, CCAR2, CCDC120, CCDC88C, CCDC9B, CD99L2, CDC42BPB, CDK5R1, CDK5RAP2, CEP131, CEP164, CEP250, CES2, CGN, CHD2, CHD4, CHD8, CHMP7, CHST3, CIC, CIT, CLIP2, CLSTN1, CNOT12, CNTN2, COQ8A, COX19, CRACD, CREBBP, CROCC, CSNK1D, CTC1, CTCF, CTDP1, CTIF, CUL7, CUL9, CYTH1, CYTH3, DAGLA, DCTN1, DDX42, DDX54, DENND3, DGCR8, DGKD, DHX16, DHX33, DHX38, DHX8, DIAPH1, DIDO1, DIP2A, DIRAS1, DMPK, DNAAF9, DNAJC5, DNMT1, DNMT3A, DOCK1, DOT1L, DUSP8, DZIP1L, ECE1, EHBP1L1, EHD3, EIF4G1, ELP1, EML1, ENGASE, ERC1, EXTL3, FAM53B, FBLN2, FBXL16, FBXL19, FBXO41, FGFR1, FGFR3, FHIP2B, FHOD3, FKRP, FOXK2, FXR2, FYCO1, GAK, GALNT10, GALNT2, GARRE1, GBA2, GBF1, GCC1, GGNBP2, GLG1, GNB3, GOLGA2, GPAT4, GPR107, GPR153, GPRIN1, GREB1, GRIPAP1, GRK5, H6PD, HABP4, HIP1, HIRA, HIVEP3, HMGXB3, HPS4, IFT140, IFT172, IGHMBP2, ILRUN, INO80, INPP4A, INPP5E, INTS3, IQCE, IQSEC1, IQSEC3, ITPKC, JARID2, KANK2, KATNIP, KCNC4, KCTD2, KDM4A, KDM4B, KDM5B, KDM5C, KHNYN, KIAA0513, KIAA1549, KIF1C, KIF3B, KIF5A, KIF7, KIFC3, KLHL21, KSR1, L1CAM, LARP1, LARS2, LIMK2, LMNB2, LMTK3, LRRC3, LZTS2, LZTS3, MADD, MAFG, MAGEF1, MAML3, MAP3K12, MAP7D1, MAPK8IP3, MAPKBP1, MARCHF4, MAST3, MCL1, MCM3AP, MDGA1, MEAK7, MELTF, MFN2, MICAL3, MINK1, MLLT1, MNT, MORC2, MRTFA, MSH6, MSL1, MTMR3, MTOR, MVB12B, MYH9, MYLK, MYO18A, MYT1, NACAD, NALF2, NCKAP5L, NCOR2, NEK9, NEU3, NEURL4, NF2, NFASC, NFE2L1, NFKB1, NGFR, NINL, NLGN2, NPR2, NPTXR, NRP2, NUDT16, NUMA1, NUP188, NYAP1, NYNRIN, OTUD7B, P2RY11, PAN2, PARD3, PCNT, PDCD11, PDE4DIP, PDPR, PDXDC1, PDZD4, PGBD5, PHF13, PHF2, PHKA1, PHKA2, PHLDB1, PHRF1, PI4KA, PIP5K1C, PITPNM2, PLCB3, PLCG1, PLEKHA6, PLEKHG4, PLEKHM1, PNMA8A, PNMA8B, PNMA8C, POLG, POLR2A, PPFIA1, PPFIA3, PPL, PPP1R12C, PPP1R16B, PPP1R26, PPP1R9B, PROB1, PRR12, PRRC2A, PRX, PTK2B, PUM1, PWWP3A, RAB11FIP3, RAB11FIP5, RABGAP1, RALGAPA2, RAP1GAP2, RAPGEF1, RASA3, RBM33, RCAN1, RECQL5, RGS12, RHOBTB2, RIMS4, RNASEL, RNF216, RRBP1, RRP1B, RTL10, RTL5, RUBCN, RUNDC1, RUSC2, SAFB, SALL2, SART1, SBF1, SCRIB, SDC3, SEMA4F, SGSM1, SHANK2, SHANK3, SHB, SIPA1L1, SLC25A25, SLC67A2, SLTM, SMARCA4, SMC1A, SMCR8, SMG5, SNAPC4, SNRNP200, SNX29, SNX33, SOBP, SPECC1L, SPTBN4, SRC, SRCIN1, SRRM3, STARD9, STAT2, STK10, STRIP1, SUPT6H, SURF6, SYNE3, SYNJ1, SZT2, TATDN2, TBC1D14, TBC1D9B, TCOF1, TECPR1, TECPR2, TGFBRAP1, TIMELESS, TK2, TMEM151B, TMEM86B, TOM1L2, TRAF3, TRAK1, TRAM2, TRAPPC10, TRIM25, TSC1, TSPOAP1, TTC7A, TUB, TWNK, TXLNA, UBE2O, UBQLN4, UBTF, UCK2, ULK1, UNC119B, UNC45A, UNC80, UPF1, URGCP, USP19, USP20, USP40, VAV2, VPS39, WASHC2A, WASHC2C, WBP1L, WDR37, WNK2, WRNIP1, XPC, YEATS2, ZBTB39, ZBTB40, ZFHX2, ZFYVE28, ZMIZ1, ZMYM3, ZNF263, ZNF276, ZNF319, ZNF512B, ZNF592, ZNF628, ZNF641, ZNF646, ZNF710, ZNF740, ZNF865, ZSCAN20, ZSCAN25, ZSWIM8, ZSWIM9

Column: 41467_2024_49416_MOESM9_ESM.xlsx-S1R-Unnamed_0
Genes (5): ATP5PO, DHX38, ULK1, WTAP, XPC

Column: 41467_2024_49416_MOESM9_ESM.xlsx-S1S-gene
Genes (7): ATP5PO, BICDL1, CLSTN1, DHX38, ULK1, WTAP, XPC

Column: 41467_2024_49416_MOESM9_ESM.xlsx-S2H-Unnamed_1
Genes (7): ATP5PO, BICDL1, BRPF1, CLSTN1, KLHL21, TOM1L2, ULK1
